Paper: PMC12336077
Source: Rummagene, which extracts columns of genes from supplementary tables. Genes are given as human symbols even where the study used another organism, and not in the table's order.

Column: 10753_2024_2206_MOESM1_ESM.docx-1-Gene_name
Genes (6): ELAVL1 ELANE PADI4 IRAK3 GAPDH MPO

Column: 10753_2024_2206_MOESM1_ESM.docx-2-ENCORI_predicted_proteins
Genes (11): RBMX U2AF2 RBM10 SOX2 RBM39 SCAF8 IGF2BP3 ELAVL1 CPSF1 SSB HNRNPC

Column: 10753_2024_2206_MOESM1_ESM.docx-2-RBPsuite_predicted_proteins
Genes (34): LIN28B RBFOX2 ALKBH5 ELAVL1 TAF15 MOV10 FXR1 TIA1 DGCR8 IGF2BP1 FUS U2AF2 HNRNPC WTAP AGO1 SRSF1 TIAL1 ZC3H7B IGF2BP2 QKI FMR1 LIN28A PTBP1 FXR2 CAPRIN1 IGF2BP3 PUM2 METTL3 EIF4A3 TNRC6A AGO3 EWSR1 AGO2 HNRNPD

Column: 10753_2024_2206_MOESM1_ESM.docx-2-circAtlas_3_0_predicted_proteins
Genes (43): IGF2BP2 ZNF622 GRWD1 PTBP1 BUD13 U2AF2 LIN28B ZC3H7B FUS PPIG CSTF2T CSTF2 UPF1 SF3B1 GTF2F1 CPSF4 ZNF800 ELAVL1 DICER1 RBM15 EIF3G PRPF4 UTP3 PUM1 AGO2 HNRNPC HNRNPA1 CELF2 BCLAF1 NUDT21 WDR33 LARP4 FASTKD2 SAFB2 DDX3X TARDBP SRSF1 HNRNPD MOV10 HLTF YTHDF1 SDAD1 UCHL5

Column: 10753_2024_2206_MOESM1_ESM.docx-2-circAtlas_3_0_predicted_proteins_1
Genes (43): RTCB SUPV3L1 EXOSC5 TIAL1 DDX6 DROSHA MATR3 CAPRIN1 PCBP2 SUGP2 CPSF7 CPSF2 NOP56 ZRANB2 TARBP2 YTHDC1 QKI FAM120A CPSF1 ATXN2 ALKBH5 WRN XPO5 HNRNPM BCCIP HNRNPL CNBP HNRNPUL1 CHTOP FASTKD4 YTHDC2 RBFOX2 EIF3B EWSR1 AARS1 XRN2 SFPQ CPSF3 TAF15 RBM15B FIP1L1 KHSRP LSM11
